Source: Rummagene, which extracts columns of genes from supplementary tables. Genes are given as human symbols even where the study used another organism, and not in the table's order.

Genes (384): CNOT6, SLC26A4, ZNF280D, PJA1, NEO1, TNXB, PTPN9, EFNB3, PRPF18, CORO1A, IP6K2, RBM48, STAT2, N4BP2L2, ERO1A, KIFC2, VPS50, SUB1, KCNS2, ANTXR2, ZBTB35, HIRA, SEC61A1, GFOD2, TMEM170A, SLC35E4, ARMH3, PISD, FAM124A, BNIP3, KIF5B, SEC61A2, MRPS23, EML1, PCDH8, ARHGEF40, SERINC1, SLC36A4, UBE2M, NUP43, DUSP16, TMC2, ACTN4, GSAP, KDM4C, AFF1, IQSEC2, TMEM132D, MALT1, GAB1, PLAGL2, SAFB2, PICALM, RANBP6, KRABD5, CAMSAP1, NFXL1, PRTG, NUP58, AMOTL2, ISCU, BACH1, LIFR, UBE2W, GLRA3, MTDH, GGA1, EZH2, HAS2, PTGDS, SHISA9, FIS1, DFFA, SCN1B, ZMYND8, USP34, RAD23B, TEX264, GTF3A, CLU, DENND11, NIBAN1, KIAA1958, MTHFS, PSMC6, CEP250, FRY, ENO1, NRIP1, DEAF1, ICA1, EID2, NUFIP1, CRKL, DEMA1, ITGA6, PNCK, PDE5A, TMEFF1, HECW2, RTF2, ESR1, SAE1, SMIM43, PPIL4, ACTB, CCND2, LHFPL2, SH3GL3, SH3D19, DDX55, CNTNAP3B, MAP3K14, SLC35G2, VPS35L, SNCA, IDS, FKBP1A, POLR2E, ZNF675, CHD7, HYCC1, MPLKIP, BCR, FADS3, HAUS2, SLC38A12, GRIK2, KIF1C, SEC61G, PAPPA, AGPAT5, H3-3B, TTBK2, HTRA1, ATP6V1E1, RANGAP1, ZMYM2, ARMC2, ATF2, SLC30A9, UQCR10, TMEM165, YTHDC1, IFNGR2, PDCD2L, MGAT5B, SPARC, SMPD3, PRKACA, RPL15, SMDT1, ANKRD62, PCP4, PLA2G7, ERC1, TXNL4B, MAP1A, PIP5K1C, KLF13, SEC31A, SRR, ITFG1, CHD6, PDK2, SLAIN2, LIMCH1, GREB1L, ZNF428, ARL6IP1, SARNP, BCHE, GPD2, SLC24A2, BMS1, IGBP1, MAPK4, PURA, CDC40, RAI2, TMEM106B, HNRNPUL1, PTCHD4, TRIM36, MAOB, ESR2, GPR173, CEP295, TRPM2, EPB41, AXIN2, HERC6, PPP4R4, SACS, DYNC1LI2, UPF1, ZNF564, JAKMIP3, WNK1, SLC13A5, GAB2, ZNF195, NPTXR, NEFL, ITPA, EPB41L3, ELFN2, RUNX1, HLCS, PHF20L1, KIAA1217, RAB12, ZNF804A, BNIP2, ACOX3, PPP2R5E, NLGN4X, CMAS, MYO5C, ANKRD44, SNPH, ZNF417, KDM3A, FEM1C, FYRD1, KCNJ6, PPL, RUBCNL, EPHA3, RRP12, RGS6, FADS2, SGSM1, HNRNPC, ANKAR, DLG1, RBFOX3, EIF2B3, TDRD6, ADAMTSL2, KCTD8, SSB, CERS6, ZNF786, TAF7, KCNK10, BEX5, ZSWIM8, HTR7, AFG1L, SETD4, LMAN1, RBM39, HHAT, SAP30L, TCAIM, MAP2K7, RAB31, DNAAF5, MTMR3, CCDC175, ZNF532, DLG3, PTPRJ, PIP4K2A, TRIQK, MICAL3, ZNF14, GRIN2D, SCFD1, LINGO2, DLC1, TIMM50, LIG4, BEND5, MPP3, GASK1B, ERO1B, DDHD2, ARAP1, TMEM219, WDR4, PLCL2, SLC16A9, TCEAL2, DYRK1B, PLPP7, COX5A, HDAC6, VSTM5, ARHGAP28, EVA1C, SEC23B, CHRM3, LOXHD1, PALLD, UPF3A, SLC1A1, NSUN3, NCKAP5, FAM20C, ATP5PO, H4C3, APOE, PEMT, SCP2, ARHGAP15, NEK4, CNDP1, ANTXR1, VOPP1, GDF7, SEC24B, FNBP1, GOLGA4, DYM, RIN3, GRB14, HEXIM1, MICU3, UQCC5, RPL39, RBM10, ZNF782, CCDC171, POLA1, CFAP43, WIPF1, TUBA1C, ACVR1C, GLMN, NRP1, GUCY1A1, LRMDA, EDIL3, KIF16B, ZDHHC9, NFIB, SHC4, EMC4, TMOD2, ASAH2B, NCR3LG1, TCEAL7, TBP, CA4, DSCAM, CDKL5, SPPL3, ZNF124, PYM1, CLVS1, DLG4, OPRD1, PHLPP1, DHX37, PHKB, QSOX2, DCAF5, IFT88, L3MBTL4, KLHL23, C1QTNF4, FNTB, BECN1, NRBF2, SFXN2, CFAP298, AEBP2, AK3, VPS37A, CLDND1, SEPTIN2, RNF112, GNAQ, PLEC, SELENOW, BEX1, RSPH1, SMCHD1, GALNT17, ADHFE1, MBOAT2, CDK6
Column: ALZ-22-e72020-s004.xlsx-S13_ccres-gene

Genes (206): TWIST1, TFEB, ELK1, FOXK1, LHX6, NRF1, MAFK, NR2C2, NFIC, E2F3, FOXP1, USF2, PRDM1, SP2, TCF7L1, MEF2C, ETV3, CUX2, USF1, EGR1, POU6F1, NFYB, RXRB, BACH1, ETV6, PPARD, CUX1, PLAG1, MAFG, EMX1, ATF4, NR2F2, NR2F1, BCL6, HNF4G, REL, NEUROD1, TBR1, NFIB, ETV1, MEOX2, ELK4, RXRG, RARG, NFIL3, LHX2, STAT1, ETS2, HMBOX1, PBX1, TFE3, MAX, POU2F1, SP1, HEY1, RFX4, NR4A1, NR3C1, RFX2, PROX1, HSF4, BHLHE40, POU3F2, ATF2, CLOCK, FOSL2, HES1, FOXG1, ELF1, CEBPG, BHLHE22, KLF3, ZNF143, NR6A1, BACH2, TP53, MEF2A, POU6F2, MNT, E2F6, ZNF410, RREB1, HIF1A, SPI1, POU3F3, MAZ, TEF, ETV5, PKNOX1, E2F4, EGR4, ZBTB6, SOX2, RUNX2, CTCF, XBP1, RFX3, SOX13, MGA, KLF10, ZNF354C, FOXK2, TCF7L2, JUND, TFAP4, FOXO6, TCF4, SMAD3, ZBTB33, MEIS1, ETS1, MITF, NEUROD2, GABPA, JUNB, SP8, CREM, RARA, NFKB1, SREBF1, GLI3, BARX2, HSF2, YY1, GLIS1, VSX1, MTF1, MLXIPL, MZF1, NFE2L1, ZNF740, ESRRA, FOXO3, THRB, SOX10, ARNT2, REST, TFCP2, NFATC2, KLF9, MEF2D, FOXP2, HINFP, ATF6, HLF, TCF12, PKNOX2, CREB3L1, SREBF2, TCFL5, TCF3, ELF2, GLIS3, RARB, RFX1, MXI1, SOX9, PRDM4, TFAP2E, ZBTB7C, TEAD1, SP4, POU2F2, CEBPB, JUN, ESR1, JDP2, EGR3, SOX4, NR3C2, MAF, SOX8, ESR2, NFIX, MEIS3, RORA, FOS, IRF2, HIC2, CREB1, MEIS2, NR4A2, CEBPD, PRRX1, SP3, HSF1, ZEB1, ZBTB7A, STAT3, BHLHE41, NR1D1, SOX12, ERG, NFYA, SRF, PPARG, RFX7, KLF5, GRHL1, KLF13, NFATC3, PBX3, ATF7, NFIA, ONECUT2, GLI2
Column: ALZ-22-e72020-s004.xlsx-S15_trios-tf_id

Genes (338): RBFOX3, PDK2, GREB1L, KCNK10, EPB41L3, PHKB, NUFIP1, PALLD, SLC1A1, IDS, ZNF417, PDCD2L, GAB1, SSB, RUNX1, RBM39, STAT2, IP6K2, TMEM170A, NFIB, L3MBTL4, FKBP1A, FYRD1, UQCR10, EZH2, RANGAP1, LMAN1, CA4, SACS, DLG3, GTF3A, SLC35G2, NEO1, MRPS23, RPL15, WIPF1, UQCC5, PRTG, GAB2, SCN1B, ZNF532, BNIP3, MBOAT2, KIFC2, NEK4, ELFN2, TDRD6, CDK6, GPD2, TEX264, ZDHHC9, ESR2, DYRK1B, UBE2M, TMEM165, SEC23B, KCNS2, KIF1C, HTRA1, KDM3A, PJA1, PRKACA, KLF13, ANKRD44, TMEM106B, NLGN4X, KIAA1958, PPIL4, PURA, UPF3A, CDC40, RBM10, AGPAT5, NRIP1, ICA1, CNDP1, DFFA, COX5A, GGA1, GRIN2D, GOLGA4, MAPK4, SLC26A4, PIP5K1C, SLC30A9, SERINC1, NRP1, ITPA, RBM48, SLC35E4, VPS37A, HAS2, KDM4C, AEBP2, ARHGEF40, ANKRD62, CEP250, SLC13A5, NPTXR, ENO1, SMDT1, PCDH8, FAM20C, DDX55, PLAGL2, TRIM36, ERC1, ZMYND8, QSOX2, CHD6, ZSWIM8, ARL6IP1, MAP1A, RNF112, KCNJ6, PSMC6, TCEAL7, PLA2G7, CAMSAP1, TNXB, SUB1, SLC38A12, EDIL3, APOE, ARAP1, MTDH, DLC1, TMC2, ZNF14, RRP12, LIMCH1, ACVR1C, SCFD1, ATF2, ARMC2, DEMA1, HEXIM1, RAD23B, SH3GL3, PRPF18, POLR2E, FADS3, GPR173, LIG4, PPP4R4, PNCK, SNCA, DYNC1LI2, SLC16A9, ZNF280D, RPL39, C1QTNF4, DDHD2, EIF2B3, DHX37, DEAF1, IGBP1, HIRA, SHISA9, PTGDS, GFOD2, BACH1, ZNF564, UPF1, WDR4, NUP43, SEC24B, TAF7, MYO5C, GSAP, ZNF786, SCP2, ZNF804A, UBE2W, PTPRJ, PTPN9, TRPM2, EPB41, SMPD3, AK3, CLVS1, SEC61A2, FAM124A, PTCHD4, MTHFS, CCDC171, EFNB3, FEM1C, H4C3, H3-3B, PLCL2, TBP, IQSEC2, IFNGR2, PPL, SGSM1, SAE1, ISCU, MGAT5B, GLMN, CHD7, CCND2, CHRM3, GLRA3, ZNF428, MPP3, RANBP6, ANTXR2, HERC6, BCR, TXNL4B, ITFG1, PIP4K2A, SETD4, ANKAR, NCKAP5, DLG1, TMOD2, SLC24A2, DLG4, HNRNPC, PHLPP1, SPPL3, ZNF675, KRABD5, USP34, HNRNPUL1, BEND5, AFF1, BMS1, DSCAM, EML1, EVA1C, MICU3, ZNF124, DCAF5, SLC36A4, ZMYM2, PISD, AXIN2, LHFPL2, KCTD8, AMOTL2, PDE5A, HYCC1, DUSP16, HAUS2, PEMT, ASAH2B, CCDC175, EPHA3, RGS6, RAB12, FIS1, EMC4, ANTXR1, ACTN4, RAI2, HHAT, OPRD1, PICALM, NRBF2, PHF20L1, MALT1, GDF7, TUBA1C, ACOX3, ZNF782, SNPH, HDAC6, BEX5, MAP2K7, N4BP2L2, GNAQ, PPP2R5E, VSTM5, CRKL, MTMR3, GRB14, TTBK2, SAP30L, KIF5B, ZNF195, CLDND1, TCEAL2, CLU, BECN1, HECW2, ZBTB35, TMEM132D, PLEC, ESR1, NFXL1, RAB31, ATP6V1E1, SFXN2, TIMM50, JAKMIP3, IFT88, SMIM43, KIAA1217, CMAS, CNOT6, POLA1, SAFB2, SH3D19, FNBP1, SMCHD1, HTR7, SEC61A1, MAOB, SHC4, DYM, VOPP1, HLCS, BNIP2, SEC61G, LOXHD1, ADAMTSL2, WNK1, BEX1, FADS2, ITGA6, MPLKIP, TMEM219, ACTB, NSUN3, PCP4, SPARC, TCAIM, RSPH1, ARHGAP15, YTHDC1, LIFR, FRY, SARNP, ARHGAP28, CORO1A
Column: ALZ-22-e72020-s004.xlsx-S15_trios-deg; ALZ-22-e72020-s004.xlsx-S15_trios-gene

Genes (307): ZBTB35, DYM, ZNF428, KIF1C, SLC16A9, KRABD5, FYRD1, GAB1, KDM4C, EML1, GGA1, TDRD6, EPB41, FIS1, SLC30A9, TMEM165, ITGA6, MALT1, RRP12, DLC1, PCP4, ZNF804A, CHD6, YTHDC1, GPD2, MAPK4, SUB1, TTBK2, SERINC1, PURA, PHF20L1, ACVR1C, SAP30L, N4BP2L2, TMEM132D, SLC13A5, JAKMIP3, UBE2M, KIAA1217, KIAA1958, EFNB3, RANBP6, CHD7, ESR1, ITPA, ATP6V1E1, KIFC2, HTRA1, ICA1, MRPS23, SLC35G2, PRKACA, CLVS1, GLMN, MYO5C, KCNJ6, ZNF280D, SPPL3, HHAT, GREB1L, SAE1, GNAQ, PRPF18, AFF1, AK3, SGSM1, SLC26A4, DLG1, NEK4, FNBP1, UPF3A, PIP4K2A, MGAT5B, CDK6, IP6K2, RAD23B, ERC1, RANGAP1, ZMYM2, L3MBTL4, FKBP1A, TMOD2, NRP1, SLC38A12, DCAF5, NUP43, UQCR10, ZNF417, BACH1, BNIP3, SEC61G, RBFOX3, CRKL, PDE5A, PPP4R4, SCFD1, MTHFS, H4C3, ACOX3, VPS37A, MICU3, HNRNPUL1, SEC24B, SSB, TMC2, RGS6, HECW2, SARNP, ANKAR, SMDT1, OPRD1, DSCAM, ZSWIM8, HERC6, ARMC2, WNK1, MPP3, MAP2K7, RAB31, FRY, PLEC, CLU, KIF5B, PSMC6, FADS2, TRPM2, PLAGL2, CCDC175, CDC40, ESR2, KCNS2, PIP5K1C, ARAP1, PLA2G7, EMC4, FEM1C, MBOAT2, DHX37, SH3GL3, RSPH1, LIG4, TIMM50, ASAH2B, DDX55, IFNGR2, SMCHD1, FADS3, ANKRD44, WIPF1, ANTXR2, PALLD, CAMSAP1, HAS2, ADAMTSL2, ATF2, PDK2, PCDH8, SMPD3, ANKRD62, TRIM36, EZH2, KLF13, SPARC, PPL, NFIB, PPIL4, C1QTNF4, ACTB, DYNC1LI2, GRIN2D, SHC4, GLRA3, SNPH, CNDP1, BNIP2, NCKAP5, SCN1B, QSOX2, ENO1, PLCL2, BECN1, COX5A, SH3D19, IFT88, CEP250, DYRK1B, GSAP, LIFR, CA4, DEMA1, PRTG, SCP2, TCAIM, PICALM, ZNF195, H3-3B, ZNF532, ELFN2, DLG4, GRB14, PTCHD4, ITFG1, SFXN2, BMS1, RUNX1, LMAN1, EPB41L3, CHRM3, AGPAT5, HYCC1, SEC61A1, WDR4, DFFA, UQCC5, SAFB2, ZNF124, CNOT6, LHFPL2, LOXHD1, CCND2, ARHGAP15, GAB2, PDCD2L, ZNF786, ARHGEF40, SACS, RPL15, POLR2E, ACTN4, ARHGAP28, VOPP1, PTGDS, EDIL3, ZNF782, RAB12, BEND5, HIRA, TEX264, HEXIM1, ANTXR1, ZNF564, ISCU, GDF7, SLC35E4, MTMR3, EPHA3, PISD, NEO1, NUFIP1, PPP2R5E, SLC36A4, TMEM219, KCTD8, GFOD2, NPTXR, ZNF675, RNF112, CCDC171, USP34, TUBA1C, RBM39, HNRNPC, MTDH, DEAF1, BCR, KCNK10, GTF3A, CORO1A, PHKB, SEC23B, ZNF14, CMAS, SNCA, DDHD2, TMEM170A, TAF7, LIMCH1, PTPN9, SHISA9, TXNL4B, SLC24A2, SLC1A1, APOE, VSTM5, TMEM106B, TNXB, HTR7, EVA1C, DUSP16, ARL6IP1, FAM124A, AEBP2, EIF2B3, PEMT, AMOTL2, PHLPP1, NFXL1, TBP, MPLKIP, STAT2, FAM20C, AXIN2, SMIM43, SEC61A2, SETD4, CLDND1, GOLGA4
Column: ALZ-22-e72020-s004.xlsx-S16_quartets-deg

Genes (194): EGR3, BCL6, TFE3, RXRG, MAFG, BACH2, PKNOX1, ZNF740, THRB, NFE2L1, MXI1, ETS2, TFAP4, NFKB1, SP3, NFYA, NFIA, SOX12, ZBTB7A, NEUROD1, CLOCK, NR2C2, GRHL1, ELF1, REST, CEBPB, MAX, MEF2A, MAFK, ETV6, ESRRA, NR3C1, KLF3, KLF5, HSF1, TCF12, PRDM1, RFX3, SOX8, MITF, NR2F2, KLF13, BARX2, NFIL3, MAF, GLIS1, VSX1, CTCF, FOXK2, JUN, RFX1, NFIX, FOSL2, SREBF2, SOX4, NFIC, RORA, MEIS1, MZF1, HNF4G, HIC2, SP1, REL, MNT, HEY1, HINFP, NR4A2, FOS, NR6A1, NR2F1, RARA, NFYB, ETV3, RXRB, SRF, ETV5, PPARG, EMX1, TEF, CREB1, TBR1, KLF10, STAT1, ZNF410, BHLHE40, TCF3, CREM, GABPA, MEF2D, POU2F1, RFX2, NEUROD2, ESR2, PKNOX2, CREB3L1, POU3F3, ELK4, HIF1A, ATF4, FOXP1, NRF1, EGR4, FOXK1, SOX2, MLXIPL, BHLHE22, ATF2, XBP1, SOX13, FOXP2, TEAD1, NFATC2, RARG, POU6F2, TP53, MEIS2, NR1D1, KLF9, IRF2, MTF1, YY1, RARB, ZNF143, PRDM4, TCFL5, POU6F1, CEBPG, MAZ, CUX2, RUNX2, SREBF1, NFATC3, SP2, ZEB1, HSF2, POU3F2, ATF7, HLF, CUX1, PBX3, RFX4, GLIS3, CEBPD, PBX1, TFEB, E2F6, NR4A1, HMBOX1, JDP2, SP4, STAT3, SMAD3, NR3C2, TCF4, FOXO3, BHLHE41, RREB1, ETV1, HSF4, E2F3, EGR1, ZNF354C, ARNT2, TWIST1, RFX7, ELF2, POU2F2, SOX10, JUNB, ZBTB7C, MEIS3, ONECUT2, SP8, TFAP2E, USF2, BACH1, PPARD, MEF2C, TCF7L1, MGA, LHX2, JUND, PLAG1, FOXG1, ZBTB6, ESR1, MEOX2, LHX6, TFCP2, ELK1, PRRX1, NFIB, TCF7L2, ATF6
Column: ALZ-22-e72020-s004.xlsx-S16_quartets-tf_id

Paper: PMC13797195 (part 2 of 2)
